Paper: PMC4219775
Source: Rummagene, which extracts columns of genes from supplementary tables. Genes are given as human symbols even where the study used another organism, and not in the table's order.

Column: pone.0111777.s013.docx-0-Official_symbol
Caption: not inhibit NALM6 growth. This resulted in a set of 395 genes (listed in **Table S6**)  List of the 395 predicted targets of miR-509-5p and/or miR-509-3p selected based on filtering strategy shown in Figure 4A . These targets were subjected to a filtering strategy presented in Fig. 4A and meet the following criteria: (i) They are predicted targets of miR-509-5p and/or miR-509-3p from TargetScan6.2 and/or miRDB. (ii) These targets are not targets of miR-381, miR-550a, miR-873 and miR-432 as predicted by TargetScan6.2 and/or miRDB. (iii) These targets are expressed in NALM6 cells as determined by genome-wide microarray profiling downloaded from the Cancer Cell Line Encyclopedia and its expression levels are denoted in the microarray dataset as “marginal” or “present”.(DOCX)  Click here for additional data file
Genes (392): AAK1 ABCB10 ABL2 ACIN1 ACTR1A AK4 ALS2 AMOTL1 ANKH ANKMY2 ANKRD10 ANKS1A ANLN AP3M1 AP5Z1 APBB2 ARF3 ARF6 ARFGAP1 ARFGEF2 ARHGAP1 ARHGEF9 ARID1A ARID5B ASB14 ASCC3 ASGR1 ATAD2B ATP11A ATP11C ATP5MG ATP8A1 ATXN1L ATXN7 BACH2 BBOF1 BBS12 BDH2 BLOC1S6 BLTP2 BMPR2 BRD2 BRWD3 BTRC BUB3 BUD23 C17orf75 C4orf46 CACNB4 CALD1 CALU CAMTA1 CAPN7 CASC3 CCM2L CCNJ CCNYL1 CDC14A CDK17 CDS2 CEP152 CHM CHMP7 CHORDC1 CHST11 CHSY1 CIT COPS2 COQ7 CORO2B CREBZF CRIPT CTNNA1 CTPS1 CTR9 DBT DCLRE1C DCP1A DDX18 DDX23 DEDD DENND6A DHDDS DLG3 DNAAF9 DNAJA1 DNAJC11 DNAJC25 DNAJC3 DNAJC5 DOCK4 DPYD DPYSL2 DYNC2LI1 E2F2 EEF2K EHD4 EHMT1 EIF1B EIF4E3 EIF5B ELL ENAH ENPEP ENPP2 EPB41L5 ERLIN2 EXOC5 EXTL1 FAM120A FAM13A FAM219B FBXL5 FBXW11 FHL1 FKTN FLI1 FNBP1 FOXM1 FOXP1 G3BP2 GAS7 GATAD1 GEMIN5 GFOD1 GFOD2 GID8 GMFB GOLPH3 GOSR1 GPI GPM6B GPR155 GPR63 GRB10 GTF2H5 HABP4 HERC4 HLA-DPA1 HMBS HNRNPU HNRNPUL1 HOOK3 HSDL1 IBTK IDE IDH1 IFT57 IL13RA1 IMPA1 IMPDH1 INTS10 IPO8 JARID2 KATNBL1 KDM4A KDM4C KIAA1328 KIF15 KLHL18 KPNA4 LAMTOR3 LDAH LETMD1 LMLN LONP2 LRP8 LSM5 LYSET LYSMD4 MACF1 MAML1 MAML2 MAML3 MAP3K8 MAP4K3 MAPK1IP1L MARCHF5 MBNL3 MBOAT2 MCFD2 METTL6 METTL8 METTL9 MFAP3 MIER3 MKLN1 MMD MPC1 MRPL19 MSL3 MTCP1 MTHFD2 MTMR3 MYBL1 MYO5A N4BP1 NAA30 NDUFA9 NEO1 NF1 NFATC2IP NFXL1 NNT NR1D2 NRIP1 NSUN4 NUDT7 OGG1 ORMDL1 OSBP OSCAR PAK2 PANK3 PAQR3 PBLD PBX3 PCDHA9 PDCD6IP PELO PGRMC1 PHACTR3 PHF13 PHF20L1 PHF21A PHLPP2 PICALM PIP4K2B PLEKHM1 PODXL POGLUT1 POLR1D POLR3F PPIA PPM1F PPP1R3B PRKCI PRR14L PRRC2B PRUNE1 PSTPIP2 PTEN PTPN11 PTPN22 PURB RAB11A RAB11FIP5 RAB14 RAB23 RAB5B RAB5C RAB6A RABL3 RAC1 RAD23B RALGAPB RANBP2 RANBP6 RAP2C RBM22 RETREG1 RGS2 RHOBTB3 RHOT1 RIC8B RIMKLA RIPK2 RIT1 RNF130 RNF139 RNF4 RNFT1 RNGTT RNMT RPGRIP1L RREB1 RSBN1 RUNX1 RXRA RXRB RYBP SACS SAMD13 SENP7 SEPSECS SEPTIN6 SETD4 SETD5 SF3B4 SFPQ SGCB SGTB SHISA5 SLC12A6 SLC15A2 SLC25A38 SLC25A5 SLC31A1 SLC35A2 SLC38A9 SLC39A9 SLC66A3 SLC7A6 SMAD2 SNX13 SOCS7 SOS1 SPDL1 SPHK2 SPRED2 SRSF11 SRSF4 SSH1 ST13 ST3GAL2 ST3GAL3 STAT5A STRIP1 STS SUPT16H SYNJ2BP SYS1 TAB2 TAF9B TARDBP TBC1D1 TBCC TCEAL9 TCF12 TCF7L2 TENT4A TENT4B TET1 TFDP2 THUMPD3 TM9SF3 TMEM109 TMEM143 TMEM178A TMEM203 TMEM209 TMOD3 TMX4 TNPO1 TOM1L1 TOMM70 TP53INP1 TPMT TRADD TRIM2 TRIM39 TRIM52 TRIM59 TSC1 TTC17 TTC28 TTF2 TTL TYW3 UGP2 UHMK1 UNC13B UQCR11 USP27X USP37 USP38 USP47 USP9X VAMP7 VCP VGLL4 VIM VPS36 WDFY1 WDR20 WDR5B WDR82 WDTC1 YWHAB YWHAG ZBTB11 ZCCHC17 ZFTA ZHX1 ZNF106 ZNF107 ZNF345 ZNF423 ZNF551 ZNF641 ZNF777 ZNF84
